Gene lists read by software from the paper's tables and supplementary files (Rummagene). Names were converted to human gene symbols, whatever the organism studied; row order is not kept.

Genes (10): AGT, NOS3, REN, KNG1, VEGFA, INS, NPY, GCG, ACE, EDN1
Column: v1.xml-TABLE_1-Genename

Paper: PMC6927246
